Paper: PMC4777984
Source: Rummagene, which extracts columns of genes from supplementary tables. Genes are given as human symbols even where the study used another organism, and not in the table's order.

Column: mmc7.xlsx-Overview-Active_site_specificity_profiling_datasets_of_human_Matrix_Metalloproteinases_MMPs; mmc4.xlsx-Supplementary_Table_1-ST-1; mmc4.xlsx-Supplementary_Table_2-ST-2
Caption: Supplementary material
Genes (9): MMP12, MMP8, MMP9, MMP2, MMP14, MMP13, MMP3, MMP7, MMP1
